Paper: PMC3709836
Source: Rummagene, which extracts columns of genes from supplementary tables. Genes are given as human symbols even where the study used another organism, and not in the table's order.

Column: v1.xml-Table_I-Unnamed_0
Genes (10): NCR3LG1 VTCN1 PDCD1LG2 VSIR CD86 CD276 ICOSLG CD274 NCR3 CD80
